Gene lists read by software from the paper's tables and supplementary files (Rummagene). Names were converted to human gene symbols, whatever the organism studied; row order is not kept.

Genes (25): ACTN3 ALDOB APOB CCL16 F5 FGF1 FGFR2 HNF1A HNF4A HPRT1 IGFBP1 KLB KNG1 MYBPC2 MYH3 MYOG PAPPA2 PLG PNPLA3 RBP4 RET RPL4 SELL TOP2B UCP3
Column: TJP-600-1771-s003.xlsx-Supplementary_Table_1-Unnamed_1
Caption: Tissue cryosections (10 μm) were stained with primary antibody (see Supporting information, Table **S2**)  Table S1. Primer sequences used for qPCRs. Table S2. Antibodies used. Table S3. List of genes mapped to the porcine genome together with the mean of normalised counts across all samples (basemean). Table S4. List of genes up‐regulated (P < 0.05) in muscle from IUGR relative to NW littermates. Genes with FDR < 0.1 are shown first. Genes that were validated by qPCR are indicated by a hash symbol (#). Table S5. List of genes down‐regulated (P < 0.05) in muscle from NW relative to IUGR littermates. Genes with FDR < 0.1 are shown first. Genes that were validated by qPCR are indicated by a hash symbol (#). Table S6. List of biological pathways (obtained with Ingenuity Pathway Analyses and grouped by functional category) that were over‐represented (P < 0.01) among genes differentially expressed (obtained by RNA sequencing) in fetal muscle between IUGR and NW littermates (for details, see Methods)  Click here for additional data file

Paper: PMC9303651
